Paper: PMC12167935
Source: Rummagene, which extracts columns of genes from supplementary tables. Genes are given as human symbols even where the study used another organism, and not in the table's order.

Column: can-24-3173_table_s1-s4_suppst1-4.docx-1-Unnamed_0
Genes (6): PKM GAPDH SLIT1 HK2 PFKM L1CAM

Column: can-24-3173_table_s6_suppst6.xlsx-Sheet1-Supplemental_Table_S6-CAF_subclusters_marker_genes_list
Genes (10): CXCL14 CFD CXCL12 C3 IGF1 C7 ITM2A PDGFRA APOD MGP

Column: can-24-3173_table_s6_suppst6.xlsx-Sheet1-Unnamed_1
Genes (18): COL10A1 ANGPTL4 PLAU MMP11 COL11A1 COL1A1 ENO1 FN1 TMEM158 POSTN IFI27 STMN1 PDPN TUBA1B COL3A1 VCAN CTHRC1 COL1A2

Column: can-24-3173_table_s6_suppst6.xlsx-Sheet1-Unnamed_2
Genes (5): CD74 HLA-DQB1 HLA-DRA HLA-DPB1 HLA-DRB1
